Source: Rummagene, which extracts columns of genes from supplementary tables. Genes are given as human symbols even where the study used another organism, and not in the table's order.

Genes (1884): RAB10, NAA10, HSPA9, RER1, RUVBL1, RTRAF, CAT, MAGOH, THOC6, TPP2, ELP1, SKIC8, HMGB1, RPS5, PCBP1, PSMC1, FIS1, NME1, AGRN, PALM2AKAP2, TXNRD1, MRE11, BUB3, MMP14, PICALM, UBE2C, CAPZB, NUP58, ACSL5, MAP3K20, TOMM6, VRK1, MIX23, ETHE1, ARL3, NXF1, COL4A6, TUBA4A, PPP1R9B, RNF2, CSNK1A1, TMOD3, NAP1L4, DGLUCY, DNAJB11, EEF2, EIF4G1, RFC4, GLRX3, EIF3E, RCN1, VPS29, H2BC18, SMAD3, PSMC3, ATP5F1A, CELF2, SORBS1, SEC24C, TUFM, EHMT1, VPS35, PFAS, MAT2A, ALDOC, ESYT1, PPP2R2A, HSD17B10, STX12, GSR, NIP7, STT3A, U2AF1, SRSF1, NIPSNAP1, PQBP1, CRKL, PSMA6, GAPDH, PTGES3, EEF1A1, QKI, PSMD9, COPS7A, GAR1, DDX17, DDX23, RPL31, UBR4, NT5C2, SDCBP, PMPCA, TUBB, TM9SF3, ANXA11, SNRPA, PGAM1, POLR2E, U2SURP, PPP6R3, SMU1, SURF4, BOP1, NAPA, TPD52, RRAGC, SUCLG2, POLR2D, ABHD12, SBDS, CDC37, ARHGDIA, CNN2, SAE1, BCAP31, EIF5, NANS, SNRPG, EBNA1BP2, HARS1, ARPC3, PARK7, PCNP, TMED5, POLR2B, PDLIM7, RPS6, DHCR24, MCM3, SCAMP2, RGPD1, GIPC1, PTPRK, YWHAZ, SNW1, SSR4, DIS3, UGDH, HSP90B1, PTPA, DPM3, MATR3, GSPT1, CTSD, DNM2, LMNA, LAMB1, USP39, HYOU1, PPIH, CDK9, SSR1, TFIP11, SMARCD1, LYPLA2, CPSF1, IPO4, RBM22, PSME1, ANP32B, CUL1, MCTS1, VPS26A, H2AZ2, MRPL13, ACTR2, PIN1, DDX6, ANKRD17, CBX3, HSPD1, EIF3G, AKAP8L, PPFIBP1, ZC3H14, EPRS1, PFKP, CAB39, UCHL5, NSF, ELAVL1, SERBP1, ARHGAP17, PPM1G, DARS1, ACTN1, ADSL, SNRPD2, FXR2, IMP3, DDX42, RPL19, CTNNBL1, EIF3A, CAPN2, PAFAH1B2, UTRN, SRSF11, CYRIB, TRIM28, ITGA3, LRPPRC, ABCF2, NUTF2, SNRNP200, CHP1, PLRG1, GNG5, VIM, RPL11, UBR5, COG4, CTTN, POLD2, PSME3IP1, ARID1A, API5, RPL13, RPL35, TUBB2A, RPL14, SRC, ACAT2, ESF1, NUDT11, UBR2, RHOG, NUCB1, CNOT12, RPL21, DRAP1, HIBADH, NPLOC4, PDCD10, LGALS1, ENO2, SF3A3, KIF5C, RPL18A, CBX5, TRPS1, ETFB, IDE, SPECC1, EIF3J, SRSF9, RCC1, FARP1, HNRNPLL, KDM5D, EEF1G, ATAD3A, QDPR, HNRNPA2B1, ANXA4, ACTN4, RPL17, RBM15, CAMK1, RAP1GDS1, RNF20, PDHA1, ANKHD1, HADHA, CISD1, ATIC, TBL3, PYCR2, GNB2, GCN1, ZNF638, EWSR1, HSPA6, MBNL2, SNX5, HPCAL1, USP15, IDH3B, ARF3, SUGT1, RPL8, ARIH1, PARP1, TCP1, GDI1, AP1G1, SUPT6H, SART3, NOP2, MPC2, KPNA3, GLUD1, IGF2BP2, DTD2, RHOA, GET3, PTGFRN, OCIAD1, MSH2, LONP1, ACTR3, TMEM11, AIP, PITPNA, BUD31, RBM12, FAM3C, CNOT3, RBX1, ARHGEF1, CDK5, PSIP1, ANXA6, EXOSC3, ZFP36L2, ILF2, NUCLEOLIN, DCAKD, CTBP1, BYSL, CLIC4, LUC7L2, TSN, FMR1, AGO2, TUBA1B, SNX1, SNRPE, MOV10, PSMD8, EIF2S1, SAMM50, RPL13A, PGM1, CNNM4, ADH5, OXSR1, RPL34, SHROOM4, PLAA, HNRNPH2, MRPL43, NOP10, CYFIP1, AKR1A1, CP, SUZ12, ARPC2, TARS1, VDAC1, TLN1, NFU1, CUL2, RRP7A, CACYBP, XTBD1, UBA1, AHCYL2, CHTOP, RANBP1, ITPR3, TSFM, NXT1, RBM8A, TMED9, TP53BP1, ZNF646, HNRNPUL1, LMAN1, RPL27A, LIMA1, ENO3, DAG1, RRBP1, PCBP2, ABCB1, PPA1, CHMP5, DNAJC8, NUDT21, KARS1, TOMM22, NONO, SCFD1, CCDC47, GFPT1, HNRNPK, MDN1, TIMM23, NUP188, THRAP3, SYNCRIP, AMPD3, RAP1B, HNRNPR, AIMP1, PALLD, ATP1B3, PPIL1, XPO1, GART, EIF2S3, NCBP1, PSMD4, RPS24, RAB1A, CASP3, PDS5B, PRPF40A, RPL10, TBC1D1, YWHAQ, PTPN23, ATP6V0A1, UHRF1, SAMHD1, SEC22B, PTRH2, UBA3, UBE4B, HSPH1, PDLIM2, PSMC5, EPS15L1, TIAL1, FRG1, MYL6, RPL26, YME1L1, FAU, SF3B4, ILF3, SGTA, DHX38, TBL1XR1, VASP, ZNF326, SLC25A4, ADSS2, PRRC2C, ARF4, CYCS, RPS27A, YWHAB, ATP1B1, EED, H3C1, ABHD17B, NGDN, TXN, ATP2B1, ACTL6A, COPS4, DACT2, BRIX1, CDC40, ADAM17, IDH1, COPA, GLS, NDUFA8, RPA1, MRPS22, ANXA3, RPL36, NUP85, DLG1, HNRNPM, UQCRC2, TSLIG3B, CSTF1, RBFOX2, ARVCF, RAC1, PAF1, SAP130, NUP62, SNRPA1, LIG1, WDR70, AQR, RPL7A, INIP, POR, AK3, NDUFA3, CAD, PSMA1, CAVIN1, NCSTN, SUPV3L1, OGDH, TRIP6, SNX9, SF3B2, CSRP1, EIF2B2, MVP, CENPV, PNN, EMC1, PRPF3, PITRM1, KRT8, MYO6, RAB35, GLYR1, CPNE1, BTF3L4, CAMK2D, PGD, ME2, COPG1, NVL, ARHGEF2, USP10, ARF5, TMEM263, NAE1, EFHD2, PPP2R1B, ATL3, RPL37A, PTMA, HNRNPC, RDX, SCAMP1, SEC24A, HDLBP, AKAP9, ST13, SUCLA2, MYO1C, OAT, CMAS, CALR, DDX47, PPIA, CUL3, SUMO2, DHX15, RPS18, SF3B3, LAMP1, RPLP2, TRNT1, RPL36A, CSNK2A2, MTHFD1L, GEMIN5, SRP68, ETF1, SMARCA4, CDC42, STXBP2, LIMS1, FLNA, INTS6, PAK2, UBE2K, NPTN, RPL4, RPL23, HNRNPF, TSLIG3A, DRG2, EXOSC5, CLUH, RABGGTA, ZFPL1, TNPO3, VAPA, ATP5PO, GNAS, RPL15, LAP3, PXN, TOP2A, KIF23, C8orf82, EIF1, GOT1, DDX1, CS, RCC2, PSMA4, MAP2K1, MPHOSPH10, HNRNPDL, LTA4H, GYS1, ACOT7, GMDS, ARL1, UNC45A, PDLIM5, RIGI, SMARCA5, MDH1, FERMT2, NSUN2, FUNDC2, PGLS, AP2B1, CCT7, SRPK1, H3-3A, PPP4C, BAIAP2, RAI14, SEC63, MARK2, PRKCA, ADNP, RPS2, HADHB, RBM27, PSMB6, HNRNPH3, RPRD2, UPF1, ATP6V1A, SET, FHL2, RRAS, RPS3, PBRM1, UMPS, EIF4A3, NPM1, PSMA5, TUBB3, PSMA3, PPP1CA, MTA1, PTBP3, HMGA1, RNPEP, PMPCB, PRKAR1A, CIAO2B, MED1, NUP205, USP3, MRPL47, CPSF3, RPL7, AP1B1, CDK1, RAE1, GTF2I, RBMX, PTBP2, CDK6, RCN2, EIF4G2, MFAP1, PDHX, TJP1, NUP153, DCPS, PLEC, IDH2, ATAD2, WEE1, CALU, PLCB3, UFSP2, NOP56, HAT1, WDR12, PRMT1, CEP170, DNAJC2, TWF1, KIF5B, SRSF5, DDX24, PFDN5, SNRPB2, YTHDF3, TBCA, PGAM5, WDR18, FXR1, ECE1, PPID, GNPNAT1, SNRPF, COPB2, TFG, CGNL1, TECR, SLC25A3, EIF3B, LAMA5, CHD8, QRICH1, NUP54, HECTD1, SEC23B, VDAC2, CLPP, SRM, ERH, PRKAR2B, LMNB1, AGPS, POLDIP3, DLD, SACM1L, RBPJ, PDK3, LRRC59, NDUFS1, PSMD6, FKBP2, NUP160, DUT, DAD1, HCFC1, MTAP, TXNL1, CHMP2B, RPS23, CCT6A, PLK1, DYNLL2, NUFIP2, PPP3CA, PPP1CB, SRP19, SMARCE1, RPN1, H4C1, RTN3, CPSF2, VAT1, CORO1C, GRSF1, SLC12A2, COPS2, MAK16, NUP93, SHTN1, PRRC2A, RAB31, MARCKSL1, SNX6, TUBA1A, EPB41L2, SRRM2, IK, DYNC1I2, NASP, ENAH, RTN4, TPI1, DDOST, EIF3L, SLC25A1, CLASP1, BZW1, PRXL2A, TSC22D1, MRTO4, MTDH, AP1S1, NES, NDUFV1, DYNLT1, ASNS, GRWD1, ATP2A2, CDK7, STK3, SUPT16H, NFIB, IPO5, EXOSC10, MYH10, PRDX1, CMPK2, RPL3, TAGLN2, MT1E, SLC25A5, EMC7, SSB, DNAJC7, PPAT, TRMT112, PFDN2, UTP14A, GFM1, MACF1, TIMM13, PRPS1, DENR, ARGLU1, BAG6, CHMP4B, ADK, EIF4A2, GIGYF2, NUP98, FASN, POLR1C, RPS29, TMPO, RAB21, DR1, STMN1, LUC7L3, LCP1, ARF6, STAU1, AFDN, ASL, TJP2, ACTB, CKAP5, RAN, PDAP1, EPB41L5, KHSRP, ACP1, PPP2CA, STUB1, CLIC1, PSMA2, RTF1, PSMD14, IPO9, WDR75, IPO7, DKC1, SIN3A, UBAP2L, CD2AP, WARS1, CHD4, EPHA2, PPM1A, KDM3B, ANP32E, XRN2, LRP1, FIP1L1, KIF20A, RBM4B, KPNB1, ACSL3, MCM7, PSMD2, FBLL1, TAGLN3, ALDH9A1, CTNND1, JUP, FLNC, TNPO2, TRIAP1, SH3GL1, CAPZA2, TMSB10, HK2, PGRMC1, PSMB2, RPS11, TPT1, SNRNP40, PRDX6, DYNC1H1, COPB1, PFDN6, RBM10, DDX3X, NDUFV2, PSMD11, G3BP2, OGT, ECPAS, RPS15A, KPNA6, ABCB11, PCNA, CEPT1, SMCHD1, UTP20, PRDX5, RFC3, EIF4B, HNRNPU, HINT1, PHB1, MYOF, RPS3A, EIF3M, TPM3, SEC13, RPLP0, OSTF1, STIP1, CLTA, SRRT, TRIOBP, CIAO1, HNRNPA3, NDUFS4, CNPY4, FAM91A1, NACA, PLS3, MTCH2, MSH6, HNRNPUL2, AFG3L2, PSMB3, CBR1, USP7, NAA35, LETM1, UBE2Z, MRPL12, CALD1, SCP2, FKBP1A, MRPL38, ATXN10, NUP155, XPO7, MCM5, MAPK1, RO60, PLA2G4A, CTCF, CDH1, SRP54, RPS26, HTRA1, PDIA6, UBXN7, SAFB, UNC13D, PHF5A, SAP18, PDCD6IP, ADI1, VTA1, EEF1B2, LYAR, CRK, RPL5, SUPT4H1, PDIA3, RPS19, RAB1B, CARHSP1, PPIG, RSF1, OXCT1, KIF15, SFPQ, ACACA, XPOT, PLOD3, PITPNB, NUCKS1, HSPA8, DBN1, SNRPB, NUP35, CAPNS1, CYB5A, CHORDC1, ALDH2, BNIP3L, PUS1, NUP37, SAR1A, YWHAE, RAB7A, EMC8, BIN1, GANAB, SLC25A12, LRRFIP2, RPL28, PGK1, PSME2, PEBP1, SHC1, NFKB2, SRSF2, BCAS2, ARPC4, PUF60, APEX1, ABCE1, KIFBP, INTS5, NOMO2, PRMT5, SF3B1, SRI, PPP1R2, DPF2, OTUB1, ANXA2, DDX19A, SEC23A, PNPT1, GAK, GNB1, EIF6, PSMC2, NFYA, SH3BGRL, BMS1, CHAMP1, CBFB, RAD23B, PPP4R2, LSG1, RCL1, ENO1, IQGAP1, ZNF207, VCL, ACO2, EFTUD2, PCMT1, HEATR1, ATP1A1, PACSIN2, SRPRB, TM9SF2, EIF2A, DOCK7, LYN, FLOT2, GLOD4, USP14, MDH2, AHCY, LTBP3, UBFD1, ITGA2, CCT4, SMARCC1, POLR2G, PSMD1, MYDGF, PIP4P2, NDUFAB1, ERP44, IMMT, DAP, GLRX5, BAX, XPNPEP1, CGN, SUMO1, UQCRC1, KRT14, ARL6IP5, TINAGL1, FUBP1, ARPC5, DNMT1, KHDRBS1, RAB18, ATP6V0D1, HAGH, COPS6, DCTN2, SNRPD1, DPYSL2, G3BP1, S100A10, PHB2, LARP1, TOP1, CAP1, CISD2, FHL3, MTX2, ABCF1, KATNAL2, IARS2, AIFM1, CSTF2, KLC1, CPNE3, CAPG, PFN1, GOLPH3, SMC4, HGS, CSTF3, SPTBN1, ARL8A, ZCCHC8, GMFB, H1-4, GPD2, VAMP3, DEK, EFR3A, EMC2, COXFA4, EIF3I, SOD2, HSD17B4, STAT1, P4HA1, CNP, IMPA1, YBX3, MIF, MEMO1, PPP1R8, ECHDC3, HSP90AA1, SOAT1, EPS15, TOP2B, MYBBP1A, G6PD, C11orf68, PPP1R12A, RPS12, COX5A, KRI1, PAFAH1B1, RPS21, CNPY3, S100A11, EML4, TRAP1, PRPF38A, ANP32A, MAPRE1, RALY, YES1, FEN1, VIRMA, ANLN, ASPH, PRKAA1, PREP, NDUFA5, DNAJA1, CLASP2, AP2A2, IARS1, ITGB4, ACTC1, LSM8, DDX39A, AP2A1, ARL6IP1, TRMT2A, RNPS1, TAOK1, PKN2, BOLA3, ABI1, RPS9, TEAD4, MRPS9, TALDO1, ACBD3, RBMS2, PSMB5, BAG2, LSM2, RPSA, SUCLG1, PHGDH, CPOX, RARS1, HSP90AB1, RPL23A, PPP3R1, ETFA, EXOSC7, EML2, MT1F, ACO1, CLTC, EIF3F, DNAJC11, EIF3K, RPL30, VWA5A, COX6B1, CANX, SRSF6, STRAP, SEC61A1, UBTF, DNAJC5, FAM120A, SF3B5, NEB, NEDD4, GLO1, PGM2, PSPC1, RRAS2, IDH3A, DPP3, RPS10, SEC11A, PSMD7, CTNNA1, RHEB, SF3A2, GDI2, CPD, ARCN1, SEH1L, TSR1, TUBG1, CDC5L, TFRC, LEO1, PRPF6, HSPA4L, MACROH2A1, GFM2, ERO1A, ASH2L, MSN, CDV3, PURA, PA2G4, MPRIP, C10orf67, PABPN1, HNRNPD, BIRC5, P4HB, TES, ACSL4, DCUN1D1, ZMPSTE24, NFIC, EHD1, AIMP2, ITGA6, SND1, PLPBP, RPS8, DLST, TPR, HDGF, SRSF3, NPEPPS, FBL, CTSB, NARS1, AP3B1, NDUFS3, RAB2A, PRKACB, RAB8A, TIMM8A, ISOC1, PDHB, PSMA7, VAMP8, H1-5, CDC23, SMC2, EPS8, NOP58, EIF4A1, LRRC47, ARPC1B, ARMC1, KLHDC4, ACAT1, CD44, RPS6KA3, PARVA, S100A6, DSP, RPS27L, SYMPK, ACADL, NNT, RSU1, HK1, UBA6, TIMM8B, PYM1, DAZAP1, GPC1, IPO11, SMNDC1, TUBB6, GTF2F2, MOB1B, RALA, TMEM214, CPSF6, HNRNPA0, FKBP4, HIC2, RAP1A, NRDC, STK24, CLTB, INTS3, BAZ1A, AHCYL1, BAG5, PURB, WDR11, RAP2B, PGRMC2, CSDE1, TOMM34, AARS1, CRIP1, CMPK1, POLR2A, UBE2V2, MCFD2, AKR1B15, ZNF384, GATAD2B, RUVBL2, ANXA7, PPP5C, ATP5F1B, BRD3, LGALS3, NCKAP1, RPL9, YARS1, SMC1A, FAR1, CTPS1, DNAJB4, BTF3, SLC25A24, MCU, DDX21, NIBAN1, GPT2, EXOSC9, ATP5PD, FN1, ATP6V1H, NENF, NFAT5, DNAJC10, SCYL2, ATP6V1G1, PTBP1, NIBAN2, RPN2, SRSF10, ERGIC1, MTHFD1, SNRPD3, SKP1, SNTB2, AP1M1, UBE2L3, CAND1, CSNK2B, EIF4E2, BCLAF1, NSMCE2, DYNC1LI1, WDR5, RPL6, GNAI2, USP5, SP1, MAT2B, RPS17, HDAC1, PRKCSH, CNOT1, UCHL3, MTPN, COX6A1, PRKAG1, IMPDH2, VARS1, CAPRIN1, BPNT1, TXNDC12, SMOX, DDX18, TWF2, RPS16, AURKB, RPS7, RANBP2, OSBPL9, PKP3, RPL39, COPG2, NFS1, PLXNB2, WBP11, TXNDC5, SARNP, CLIP1, SSBP1, PUM2, CDK11B, MAP1B, RBBP4, TTC1, EHD4, GMPR2, GAPVD1, DNM1L, H1-0, FTSJ3, SEC62, ACAA2, YBX1, HEXIM1, HUWE1, KCNAB1, MYL12B, ACADS, EEF1D, UBL5, RPS20, ARL8B, PLEKHH3, HNRNPAB, FAM107B, NT5E, SMARCC2, RPS13, RPS15, CLPX, U2AF2, PPP1CC, ALYREF, SART1, EIF5B, SNX18, RPRD1B, PAPSS1, GALK1, FLII, NAA15, CTNNB1, CFL1, PEA15, RPL22, IDH3G, MYO18A, YTHDF2, HADH, PLOD1, TNPO1, ARFIP1, CUL4B, RNF126, SFN, STRN, PPP2R1A, DDX46, CFL2, USO1, YTHDC1, NAP1L1, NSFL1C, PSMD13, ATP6V1B2, CELF1, ZC3H15, ITCH, IER3IP1, WDR1, RPL10A, DRG1, SUB1, PTP4A2, PSMC6, PSAT1, ATP6V1E1, PSMB1, HSPA5, ELOC, EXOSC4, KTN1, CMTR1, PSMD3, MOB4, MAPK3, LDHA, RANGAP1, HDAC2, GNG2, RBM42, ARMC8, CGGBP1, SNRNP27, APIP, RPL27, VAPB, PABPC4, AAAS, TPM4, DDX5, VDAC3, HNRNPH1, CNPY2, MLEC, FMNL2, EIF1AX, SPAG9, NHERF1, PKM, RAD21, HSPG2, CHCHD3, CPB1, BLMH, RBM39, CBX1, ACAD9, SSRP1, UBAP2, PSMC4, UBA52, ATP5F1C, RBM17, MYO1B, SDHA, VCP, RBM14, SHMT1, TIMM9, MAP2, PIP5K1A, TXN2, UGGT1, DCTN5, RFC5, ACTR1B, TOMM70, TRIM33, SRSF7, OPA1, LSM4, PRPSAP2, WDR3, ATAD1, PRDX2, NUP133, ACIN1, DHX9, CCT8, HYPK, MBNL1, LARS1, RPS27, SF1, RPL38, DDX39B, CLINT1, LPP, EIF3H, ATP5MK, RPS25, SDHB, NRAS, INTS2, SUPT5H, SNRPC, ALDOA, RRM1, HSPA4, SMC3, CNN3, ZFR, FH, HMGB2, METAP1, GNL3, COPS5, NUDT2, CORO1B, EIF4EBP1, CHERP, PPIB, GLG1, LAMC1, FSCN1, CTBP2, PCLAF, TMED7, OLA1, WDR82, USP4, EMC4, VPS4B, EZR, TPM1, SHMT2, SOWAHC, ITPA, FAM76B, YWHAH, SPCS2, RAB11B, PRPF19, TRA2B, DCAF8, LMAN2, RBBP7, RAB14, NUMA1, UBE2M, DCTN1, AP2M1, FUS, MRPS35, LRRC8C, RAB11FIP1, PRCC, TOMM40, SLC25A13, INF2, PPP2R5D, ILK, WAPL, DHRS1, ERLIN2, ANXA1, ALDH18A1, CCAR1, EDF1, PRP4K, AMPD2, CDC73, TCERG1, FKBP11, CAMK2G, SNX2, EIF4E, MCM4, MANF, GRPEL1, GPS1, YLPM1, NME2, DDAH1, PSMB7, PLOD2, DSTN, PFKM, PSMB4, HNRNPL, MAP4, SF3A1, FKBP3, ALCAM, ARPC5L, THUMPD1, NAMPT, TUBB8, MYEF2, DMTN, GLIPR2, CCT2, ETFDH, FUBP3, IRF2BPL, WDR48, UBE2I, TAX1BP3, HSPA14, KIF2A, RFC2, NMT1, YWHAG, MTA2, PKP2, CLPTM1, PDCD6, STAG2, RAB6A, CXADR, RPL24, GPI, WDR74, PFKL, CYC1, ESYT2, UBE2N, PDIA4, P4HA2, MYH9, SGPL1, EIF4H, SLC2A1, SON, SETD3, CCT5, CCT3, RBM26, PPME1, SERPINH1, PRDX3, HSPE1, MYH14, ABCC1, CAPN1, PDS5A, SMPDL3B, PHF6, TKT, PTPN11, ACLY, GCAT, TMED10, SRRM1, TIMM10, TCEA1, ITGB1, ITGB5, PAICS, PUM3, BZW2, UBA2, RAB5C, ATXN2L, STXBP1, TUBB4B, KRR1, SRP72, CSE1L, SPTLC2, SERPINB6, HNRNPA1, DDI2, FARSB, MCM6, EDC4, GSN, PABPC1, CCNA2, PSMD12, DDB1, PRPF31, MTREX, CCDC6, BRD4, RRP12, FLNB, UFD1, ERP29, RPL32, GJA1, CSNK2A1, PRPF4, CCAR2, COLGALT1, NAA50, CNBP, HLA-B, NUDCD2, SNRNP70, RPL35A, SRPRA, CARS1, EIF2S2, DLAT, SAR1B, TIMCC, DDX27, SCAMP3, KPNA2, EXOSC8, AGFG1, CAPZA1, RTCB, ACSS2, UBQLN1, RPS14, GMPS, POFUT1, INTS4, EIF3C, WDR43, RPL18, DHX30, COPS3, NELFA, PRPF8, TPD52L2, ELOB, RPL12, PYCR1, POLR2H, NDRG1, S100A4, BRD2, TGM2, SEC31A, HP1BP3, CPNE8, FAM114A1, NEDD8, DNAJB1, GRB2, EIF3D, THOP1, NFIA, SERPINB7, SLC25A11, DDX56, RBM25, EMC3, CYB5R3, KDM1A, UFC1, SCARB2, RPS28, NAT10, TARDBP, AKR1B1, DYNC1LI2, STRN3, NUDC, CRNKL1, SH3GLB1, AK2, CTR9, MESD, PARN, RAVER1, AHNAK, TUBA1C, BIRC6, PPP4R3A, PSME3, STOML2, FARSA, LAMTOR1, PCK2, SPTAN1, SF3B6, GTPBP1, ANXA5, RPS4X, GTF2F1, SNU13, DYNLL1, CKAP4, GOT2, HMOX2, SNX3, SEC23IP, KPNA4, INTS7, UQCC2, DNAJA2, NDC1, VAMP4, MCM2, CTTNBP2NL, PRDX4, FDPS, LASP1, RACK1, AHSA1, EIF5A
Column: 41467_2025_57767_MOESM5_ESM.xlsx-Replicate_1-Gene_names

Genes (1902): PABPC1, TXNDC12, DSTN, H2BC13, RPL18A, RTF1, SHMT2, MCM5, AAK1, PALS1, CCDC43, POLR2D, GLS, RRBP1, PRPF3, RPL24, RBM19, ASPH, FUBP1, TMEM165, DUT, TOMM20, COX5A, PPP3CA, LUC7L3, HK2, EHMT2, BCLAF1, AARS1, NOP56, LAMP1, TOMM70, EIF3L, S100A10, PLEKHH3, CALU, BZW1, DDX21, PHF10, SERPINH1, ADSL, CRIPT, TMPO, NAP1L1, TAGLN2, PTBP3, ATAD2, CLIC4, ATP13A1, DDX49, ZFPL1, DAP3, CSNK2A1, U2SURP, SMTN, TUBG1, NT5C2, SUPV3L1, SETD3, TCERG1, CRLF3, RPS29, ACTN1, PFKP, AP2B1, RIGI, VCP, UBL7, EED, NUCB1, SLC25A6, NUDCD2, HARS1, EEF2, PLAA, NUP93, AP2A1, COPS4, PGRMC1, GOLGA5, PSMA1, TWF1, RPS23, PABPN1, BRD2, H3C1, SLC12A4, RUVBL1, PRDX5, NDUFV1, TRIOBP, TMED2, RANBP1, RANBP3, COX6A1, RPL28, AGRN, UPF1, G3BP2, UBA3, RBM22, DCTN6, KDM1A, PSMD9, ACACA, EIF4B, MYH14, SEPHS1, ANXA5, VARS1, PKN2, WDR5, BOD1L1, RPS10, ELOF1, SMARCB1, COX5B, TCEA1, NUP155, TMED10, STK24, BRIX1, USP5, NELFB, SAMM50, CNN2, MACROH2A1, COPS3, ATP5MK, TXN, PUM2, PURB, CCT8, FH, NUP85, RPP30, CDC37, YTHDF2, YWHAB, PHC3, ACLY, NDRG1, DNM2, SMOX, EIF3J, METAP2, DDX39A, ANXA3, ILK, RPL37A, FLNB, EIF2A, ARL6IP1, CTPS1, RAI14, DLD, AIMP1, RER1, RGPD1, HNRNPL, CLPX, CYCS, MIX23, RAN, NNT, SYNE1, XPO1, SCYL2, SLC12A2, PLA2G4A, CMPK1, DNAJB1, SNX5, TFIP11, APBB2, PDCD6, MED23, LAMTOR5, YLPM1, PRMT5, DDX52, PPP2R1A, IRF2BP2, THOC7, PSMA3, ITGB1, ANKRD28, GLO1, SLC25A11, LASP1, SLC25A5, PRDX4, PSMB2, SRSF7, LAMTOR1, TPI1, RBBP5, PSMD2, FHL3, KPNA4, NAPA, CAVIN1, MYH7B, SCAF11, RPS3A, TPM4, GNPNAT1, KLHDC4, PSMB1, SEC61A1, SNU13, RPL21, PXN, PPP1CA, DRG1, RPL17, TBL1X, NDUFA12, EPS15L1, CGN, WDR74, HDDC2, CBX3, SNRPG, HYOU1, H2AC25, PDIA6, CTNNA1, SNRPD2, DLST, SRC, COPA, EIF4A1, AIP, HUWE1, SUPT6H, PSMC4, PSPC1, IDH3B, TEAD1, GNAS, CSE1L, PSMD14, CUL3, SNX3, TOP2A, RTCB, TIMM13, ZRANB2, RRM1, ZNF706, YES1, LIN7C, FERMT2, PIAS3, LMNA, CPSF2, SMPD4, RPS16, HADHA, FLII, TM9SF3, INTS3, ENY2, RCC1, RPL37, AIFM1, CNP, STIP1, IDE, MTPAP, ATP5PB, SMAD3, CARM1, PSMB5, TUBA1C, PARVA, NCBP1, SLC25A12, CDK5RAP2, PTBP2, TMX3, SRSF1, ARHGEF1, CBX5, MYEF2, GALK1, FAM120A, EIF4E, BRD3, ZC3H15, FKBP8, ATP5PD, SEC23IP, PABPC4, XRN2, PSMC3, GOT1, KIF5B, MCM4, YWHAQ, GBP3, PRPF4, PHB2, MCM2, PPP1R10, PRKCSH, UTRN, LGALS1, TNPO3, SMC4, OPA1, MTHFD1, PSMD4, DDX17, HNRNPUL1, GNG5, POLDIP3, BUB3, PRDX3, ATP2A2, CAND1, MYL12B, RPL15, ARPC2, DBNL, UBTF, CLPP, EXOSC4, RPS6KA1, MYBBP1A, CSTF2, GOT2, ECPAS, SMARCAD1, MRPL43, EDC4, ADK, HSPA8, STX12, RPL12, PSMG3, OGDH, PPP2R1B, SRI, RPL30, HADH, RAB7A, CDC73, CELF1, CLTC, CLASP2, IRF2BPL, MARCKSL1, RALB, CPOX, PRDX1, TIPRL, DNMT1, PNPT1, VAT1, PAF1, MRTO4, ATP5PO, FLNC, DKC1, FARSB, DRG2, GET3, NUP50, FIP1L1, SRRM2, CUL1, CNN3, CAPG, PLOD3, TSN, SLC25A10, YME1L1, DRC9, TNPO1, WAPL, PTP4A2, COPB1, ERH, NPEPPS, ELOC, VWA5A, LAMB4, OLA1, CSDE1, RAB18, PRKCA, COX6B1, PLXNB2, JUP, PDIA4, HNRNPDL, LCP1, NFIC, GMPS, GYS1, SMPDL3B, RPS4X, HMGB2, RAP1B, RPSA, EIF3D, SNRNP70, GFPT1, YBX1, PPIA, RCN2, PARK7, UBE2I, TUBA1A, GALNT1, NOL10, CCT4, SFPQ, RPL11, RPS18, PDCD10, SAMHD1, P4HA2, EIF3E, RPL5, GLUD1, ATP6V1C1, ENO2, MANF, PARN, RPS15A, ANXA6, TOMM22, BCAP31, RPL8, STAT3, MTREX, TSFM, CROCC, BUD31, RBM4B, MAP4, EMC7, ERLIN1, EXOSC1, DSP, SRSF10, ERO1A, CHORDC1, VCL, DNAJC8, CTBP1, YWHAG, PRPF8, NUP98, FARP1, ACTB, TMF1, HAT1, WDR1, TXNIP, AMPD2, FARSA, NOP58, ADNP, S100A6, IPO7, CNOT1, RBBP4, CRK, MAPRE1, NLN, ASNS, SRM, PTGFRN, MATR3, NANS, GNL3, GAR1, ALCAM, CAD, TBL2, RPS14, PPP2CA, CDK6, MOB1B, PPP4C, UMPS, PTGS1, APIP, PLRG1, PDLIM7, STMN2, DBN1, DOCK7, PPP1R12A, NMD3, ACIN1, PSMC2, RSF1, CASP3, WIZ, ARPC5L, SUB1, RAB31, CDK9, RAD50, GRPEL1, RARS1, SNRPE, BAZ1A, PIN1, RAB5B, WDR82, RPL39, MFAP1, INIP, LEO1, TNPO2, PSMB3, NSF, CPNE3, S100A4, CCT6A, MTCH2, EXOSC8, PDS5A, POLR2E, NFKB2, HINT1, AHCY, RPL3, CPSF3, HNRNPA2B1, CWC22, RAD23B, QDPR, FUS, SF3A2, LARP1, POLD2, PUS1, FLNA, AFG3L2, HNRNPA3, CDK1, RHOT1, CLASP1, RPL23A, PSME1, EIF4G2, PGM1, AP2M1, EPS8, PDCD6IP, TUBB8, PRKAA1, SNX9, TMOD3, PCBP2, RPL10A, MAP1B, HSPA4L, UBLCP1, RTN4, PRKACB, MRPS9, PSAP, TECR, VAPB, CSNK2B, GLYR1, PICALM, SPCS2, RPS12, SRSF6, CHERP, EEF1D, GEMIN5, TUBB2A, NDUFS1, UQCRC2, CHTOP, GAPDH, UTP20, IMMT, MYH10, ANP32A, GABPA, PTPN23, IARS1, WARS1, SCFD1, DST, NEDD8, AFDN, MYO1C, ATAD1, PDLIM5, SART1, UQCRB, CTBP2, EIF4H, GIGYF2, OTUB1, ZNF638, UBAP2, RAB5A, EXOSC9, NME2, PCBP1, NUP214, STUB1, AKAP9, GDI1, OXSR1, GLRX5, ACADL, EPPK1, EIF4A2, GLRX3, NEDD4, ATP6V0D1, PFDN2, FHL2, EBNA1BP2, PSMD11, SSB, RCN1, STXBP1, RPL10, CAPZA1, NDUFA5, STK3, LDHA, MDH1, EEF1A2, DCTN4, PFDN6, BNIP3L, IQGAP1, UBE2K, RNPEP, DYNC1LI1, CLIC1, CHID1, SAFB, COPG1, ANP32B, PSMA6, POLR2B, RFC3, RPS27A, NR2F6, NUP205, SMC3, RAB21, RPA1, LAMA5, SOD2, C11orf68, SGPL1, LAMTOR2, UFD1, GPT2, AAAS, MRPL47, PSMD12, CORO1C, RPS8, BAG6, ACADVL, RNF2, IMPDH2, EIF2B2, PKM, TRIM33, HDAC1, CLUH, PDIA3, RPL19, ACADS, GPD2, TRIM28, CSRP2, DIDO1, PSMD8, RPL6, PRMT1, PLCB3, ARHGEF40, CLIP1, SLC25A4, SF1, DCTN1, ILF2, IDH3A, LMAN2, NFKB1, KPNB1, NOP10, SIN3A, NUTF2, PRDX2, HSPH1, SLIRP, PFAS, MFF, ERMP1, BRD4, TUBAL3, ANXA1, RPS27, SIGMAR1, PPP4R3A, CGNL1, RPL32, CYRIB, PPP2R2A, RPL7, PTPN6, RPL27, GDI2, KAT7, HDGF, ASAP2, ARHGAP22, SEC24C, WDR36, SH3GLB1, EDF1, UGDH, PACSIN2, EIF1AX, VRK1, PRPF19, AFAP1, SRRM1, PYCR1, FAM91A1, ERP29, TRIP13, CSNK1A1, TMEM43, BASP1, CHAMP1, ARCN1, KLC1, UBXN7, PSMA7, RPL26, RBPJ, AP1G1, PPP1R7, TIMM8A, RANGAP1, CNPY2, SNX1, PSMD3, CAPN2, PPP1CB, LSM12, PTRH2, SNRPB2, AGFG1, PPIH, UCHL5, ADAM9, COPS2, PGD, NCAPG, NDUFS4, ANXA4, RPS7, USP7, ITGA6, SF3B6, RHOG, DDX46, CALD1, LPGAT1, GSPT1, RBM17, NUDCD3, LYAR, DYNLL2, STT3A, TALDO1, PTCD3, PSMB4, PDIA5, ARHGEF2, MRPL12, MPHOSPH10, MSH6, SCP2, PPP4R2, NUP54, RAB35, RACGAP1, RBM26, ATP6V1A, EPCAM, PRKAR2A, EMC1, PLK1, ZC3H13, ERP44, CTTN, ZNF326, CS, HM13, CDC23, KIF23, STMN1, NUCLEOLIN, CDC40, ETFB, RRAGC, SMARCA5, PREB, SMC2, DYNC1I2, HADHB, HNRNPH1, GRWD1, CEP170, LUC7L, ACO1, HNRNPM, FUBP3, UBE2M, DYNLRB1, DHX38, HPCAL1, PPIF, DDX24, KHDRBS1, ACSL3, TFG, STOML2, NCAPH, TKT, TIAL1, MTHFD1L, PEA15, EMC2, PRKAR1A, TPP2, KRR1, DDX18, CORO1B, EIF5A, TUBA1B, RBBP7, RPS19, CCAR1, CTCF, SHROOM4, PRPSAP1, PEBP1, SRPRA, PRP4K, RALY, EIF2S2, KRAS, PDHA1, RALA, TMEM63B, SNX6, SCD, DHX15, EEA1, NAA15, SPTLC2, GATAD2B, ANAPC1, PGP, PITPNB, DCTN2, HIP1, VAPA, DDAH1, CDK17, RBM42, SRP14, HIC2, RBM27, DYNLL1, HEATR1, ALDH2, RAB14, SH3BGRL, ADAM10, PPM1B, PSMA4, GSTM3, SOD1, CSTF3, ADH5, NONO, CCT5, USP10, PRPF40A, ARF5, EPRS1, APRT, AQR, GTPBP1, ACAT1, SAR1B, POR, MAP2, RPL9, EFTUD2, PRRC2A, DDX1, LUC7L2, SERPINB7, PCK2, HNRNPU, HGS, ANLN, RPS3, THRAP3, RBM8A, RNF20, SEC23B, ARL3, MTPN, EIF2S3, SCAF8, TPM3, CARS1, PAPOLA, UGP2, EMC3, SDCBP, SF3B2, CRIP1, SEC22B, HSP90AB1, STAT1, NUDC, CKAP5, PSMD5, BAIAP2, VPS26A, HSD17B8, PLS3, CCT7, RPS9, SRSF2, SNRPD3, RRAS2, RPLP2, SLC25A24, DAZAP1, TCP1, UCHL3, GCN1, FAF2, GSR, SNX2, WDR6, SMARCC1, VIM, DNAJC5, RPN1, TXNL1, CCT3, NRP2, PLEC, FLOT2, UTP6, ARHGAP35, GNG2, UBE4A, IPO4, NCKAP1, DARS1, GTPBP4, ACTN4, ZNF207, PTGES3, VDAC3, SPAG9, PNN, POLDIP2, ORC5, API5, ITGA3, FMR1, ACSL5, RPL35A, ANP32E, CPD, PTBP1, GSN, ABCE1, PAPSS1, FIS1, SUPT5H, PYCR2, POLR2A, TRAP1, RRM2, ESF1, CDC42, TMED9, AP1M1, ROCK2, LAP3, DNAJC10, RPN2, RBM12, PPA1, BIN1, PDHX, EIF4A3, PURA, GART, HNRNPA1, CKAP4, PPP6R3, CAPRIN1, PITPNA, CBX1, PRPS1, GNAQ, ITGB4, PALLD, HSPG2, DNAJB11, EIF1, SF3A1, MVP, BZW2, DAD1, PPP2R5D, TRA2B, H1-5, RBM14, TUBB4B, ANXA11, FTSJ3, PSME3IP1, AP1S1, CFL2, ATF7, APEX1, MCFD2, HMGA2, USP39, SF3A3, LIG3, CTNNB1, AHSA1, PRKCI, CDK11B, CDV3, ALDH18A1, MAP2K1, DDX39B, RPL35, BANF1, SF3B3, GID8, CARHSP1, PHGDH, ATP2B1, PES1, NOP2, CDH1, WDR26, GFPT2, EHD1, SLC61A1, DNAJA1, USP14, G3BP1, TARS1, NPEPL1, HNRNPR, GPC1, CHMP4B, PGLS, ZC3H4, MYO5A, UBQLN1, EWSR1, TPR, TARDBP, ARF6, GNAI2, ABCF1, SARNP, LSM8, RPS21, LAMTOR3, SLC2A1, SUMO1, WDR43, NACA, ADD1, CTDP1, MSH2, SPTBN1, RPS27L, NCLN, SNW1, NOL6, FSCN1, NDUFV2, AP1B1, UBR5, NMT1, PSIP1, PLOD2, NUFIP2, RHOA, DNAJC7, RPL27A, KHSRP, ABI1, CAP1, EIF3A, NIP7, ADSS2, ABRAXAS2, LSM4, SMNDC1, PHB1, SLC3A2, FBL, PRPF31, MPRIP, PPP2CB, ALDOC, RPL18, TOP2B, SON, CLTA, RPS28, SERPINB6, P4HA1, ANKFY1, CPSF1, FKBP11, ACSL4, FAAH, PAK1, CNNM4, ETF1, MCM7, KIF15, TMED5, TIMM10, RNF126, TRMT2A, P4HB, SUCLG2, HSPA4, TLN1, PBK, ARPC4, USO1, RPL22, ELAVL1, CLINT1, PDS5B, DRAP1, NUDT21, PAFAH1B3, DCP1A, RPS20, ATP5F1C, SNRPA1, PYGB, RHEB, DYNLT1, CNBP, COPS5, NAXD, HDLBP, NUP62, SUMO2, SNRPD1, CD151, ALDOA, DHX9, BOP1, FAU, TXN2, SEC63, OSTF1, TPM1, ADAR, SSR3, RPS15, RTN3, USP15, VDAC2, TRRAP, RPL31, HNRNPAB, H1-4, ATP1A1, FEN1, ACAT2, GIPC1, BAG2, RBMX, LAMB1, CTSB, HNRNPC, IDH2, KPNA3, SRSF9, IPO9, RBM39, RIF1, GTF2I, FKBP3, ZFP36L2, CCDC47, HYPK, LTBP3, FDPS, INTS5, KATNAL2, VAMP8, AK2, GFM2, TRA2A, TXNDC5, U2AF2, CCAR2, HECTD1, EIF3M, CALR, TPD52, PPID, CHCHD3, PRRC2C, PSMD13, LTA4H, POLD1, SAP18, SYMPK, UQCRC1, UBE2N, GRB2, UTP14A, PSMA2, PAK2, SND1, CHD4, NUP37, DDX6, SEC24B, RAP1A, SMU1, RPS6, NDUFS3, PHF6, COPS6, IDH1, TUFM, RFC1, ATP5ME, BAX, EIF3H, ARID1A, CUL2, RPL36, WDR70, CHAF1B, ESYT1, EIF4G1, YARS1, VDAC1, PSMC6, BTF3L4, MDH2, CSRP1, PDCD5, PRXL2A, SNRPA, ATIC, NFAT5, POLR2I, MBNL2, CAB39, SPATA7, UFM1, AGO2, ADRM1, VPS35, DNAJA2, DIS3, FHOD1, SEC13, EIF6, ATXN2L, TGM2, SSRP1, LPP, SRP68, UBR4, DYNC1H1, KDM2A, ALKBH5, YWHAE, SMARCD1, MAT2A, SEH1L, CSNK2A2, RFC5, SF3B1, DPYSL2, YIPF3, S100A11, MPC2, HNRNPK, NIPSNAP1, TBL1XR1, C10orf67, NPM3, SUMO3, PTPA, PRDX6, EYA3, RBBP6, RANBP2, PGK1, RDX, SUPT16H, AKR1B1, EEF1B2, FBLL1, SMARCA4, SMARCE1, STRAP, MAGOH, SNRNP40, VPS4A, DLAT, MAPK1, SMC1A, SKIC8, NAP1L4, SMARCC2, PARP1, FAF1, CDC5L, RPL7A, SREK1, UBE2L3, BYSL, HP1BP3, TJP2, HMGB1, RPL13A, QKI, SKP1, AK3, NUP153, ATP6V1B2, RFC4, HMGA1, SLC25A1, AGPS, CREBBP, SEC23A, FAM3C, LIMA1, RAB11B, RAB23, TFRC, SHTN1, SET, HSPE1, GTF2F1, UBE2C, ENO3, EZR, ARL2, RPL13, ACTR1B, CAPN1, MAP2K4, ARHGDIA, EXOSC3, CANX, LARS1, RPS13, PTPRK, CTTNBP2NL, PRPF38B, H1-0, POLR1C, CNOT7, PAFAH1B1, FKBP2, FASTKD4, AP2A2, DNAJB4, TPD52L2, EEF1G, PSMD6, LAMC1, CYB5A, MYH9, PSMA5, MRPS22, SNRPB, NHERF1, PMPCA, ELOB, SEC11A, NPM1, YWHAH, POLR2G, RAB1A, EIF3I, DCPS, EIF5B, MYO1B, HDAC2, PFN1, MRPS16, PGAM1, HNRNPLL, RAP2B, CBFB, SRP72, FXR1, ATAD3A, TMED7, LGALS3, TRUB2, TMEM263, CTNNBL1, RRP7A, COXFA4, ABITRAM, NUDT4, DDX23, SF3B4, RAVER1, PKP2, SART3, ACP1, INTS6, SUCLG1, RNF213, HMOX2, RTRAF, HELLS, NAA10, CENPV, SH3BGRL2, RAE1, AIMP2, SAE1, RAB11FIP1, MESD, SPTAN1, RSRC2, SMCHD1, RBM10, RCL1, INTS11, RPUSD4, RAB8A, SF3B5, QRICH1, LRRFIP2, HSP90B1, ACOT7, SLC25A13, MMP14, CTR9, CAMK2G, EPHA2, ANXA7, TMPRSS5, RPL23, PFDN5, PRPSAP2, RAB10, OXCT1, MAP3K20, ARHGAP17, CERT1, RPS11, VPS29, SRPRB, VARS2, FKBP4, DCAKD, XPNPEP1, EIF2S1, HSP90AA1, LETM1, IPO5, MRPS34, TES, PCMT1, ARF4, ARPC5, HSPD1, FKBP1A, NAE1, PGPEP1, PRPF6, NIBAN2, TXNRD1, EXOSC7, CPNE1, WBP11, HCFC1, ATP6V1H, FN1, COLGALT1, ETHE1, CLTB, GCAT, PCNA, NEB, CISD2, UBA2, AKR7L, DEK, PSMB6, PLOD1, SORBS1, TRNT1, H4C1, PCLAF, ETFDH, HNRNPD, ACAA2, SNRPC, SUPT4H1, WEE1, PSMC5, LMNB1, NME1, BAG3, TAX1BP3, CYFIP1, PTPN11, ACTR3, NSMCE2, DCAF1, TM9SF2, DDX47, ACTL6A, KRT16, PPFIA1, INTS4, METAP1, RSU1, ABLIM1, LSM2, NUP133, ETFA, ENO1, BLMH, IK, ABCF2, RASA1, PMPCB, KPNA2, EIF5, SYNCRIP, PUF60, SCAMP3, H3-7, HNRNPA0, SERBP1, HNRNPF, NFIX, ANXA2, ARL1, CAPZB, ALYREF, NUP35, ME2, BCAS2, PSMB7, RPS25, NDUFAB1, HEXIM1, GLG1, CAPZA2, FAR1, DCAF7, PSMD7, EMC4, RUVBL2, RPRD1B, FBXO2, OGT, PPP1R8, ALAD, COL4A6, SHMT1, RFC2, COX17, NUP160, CTSD, MOV10, NFS1, TUBB, SNRNP200, ZFR, ILF3, RPS17, PPME1, CCT2, GAK, UBA1, DDB1, MACF1, UBAP2L, HSPBP1, SAR1A, RPLP0, INTS12, KPNA1, ARPC1B, MYOF, PSME2, GOLPH3, PQBP1, VTI1B, SSR1, HNRNPH3, SACM1L, ST13, SLC1A5, EEF1A1, LRRC59, ATP1B1, ARL8B, TIMM9, RBM15, NSUN2, TPT1, SDHA, GBF1, MTA3, NOMO2, PDAP1, EHD4, AKR1A1, EIF3B, DDX5, YWHAZ, TOMM40, RCC2, WDR3, HK1, DHX30, BTF3, NAMPT, DDX19A, PDCD11, GLMN, XRN1, MCM3, ZC3H14, PGM2, SLC25A3, UBA52, RAB1B, SDF2, YTHDF3, RAB6A, UBA6, STOM, EIF3F, WIPI2, LRP1, UBE2V2, VASP, CYB5R3, LIG1, PHF5A, SFN, HTRA1, COG4, NARS1, FLOT1, PPIG, ANKRD17, PCNP, CYC1, MEMO1, NDC1, TMEM214, MCU, RAB5C, ERLIN2, EEF1AKMT1, USP28, ATL3, M6PR, LONP1, AKR1B15, ITPA, STRN, PITRM1, ACTR2, WDHD1, RBMS1, ACO2, EXOC2, IDH3G, EFHD2, SPCS3, STAT6, KRT8, RNPS1, RAD21, CFL1, RPL36A, IMP3, CAT, ESYT2, VBP1, BMS1, SGTA, OSBP, CD44, OGA, NSFL1C, ITGA2, SRP54, CRKL, PSMD1, HLA-B, PWP2, MRPL22, MCM6, HSPA5, OAT, PREP, SUZ12, RPL14, EPB41L2, RPS26, SDHB, SNTB2, MTAP, PAICS, RAB2A, PPFIBP1, CXADR, GLIPR2, HNRNPH2, TJP1, THOP1, ATP5F1A, CP, SNRNP27, TSC22D2, COPS7A, FASN, CCNA2, PPIL4, CAMK2D, MTA1, DNAJC2, SCAMP1, GTF2F2, GNS, SEC31A, IGF2BP2, ZMPSTE24, DDOST, WDR33, MYL6, HSPA9, SEC62, RAC1, HSPA6, MAK16, ACTC1, DDX50, CPSF6, NPLOC4, ZCCHC8, FAM107B, DDX3X, CELF2, PDHB, UBE3A, RAP1GDS1, ARF3, GNB2, PPM1G, G6PD, UBE2D3, NUMA1, RO60, COPB2, CACYBP, VAMP3, ARL8A, MTX2, MAT2B, NAA50, CUL5, HNRNPUL2, CNOT10, NFU1, MT1E, PSME3, AHCYL1, DHRS1, NFYA, HAGH, PPIL1, MTA2, GNB1, RPS24, PPIB, PSAT1, STXBP2, ITGAV, TUBB3, RPS2, SNX18, TOP1, PA2G4, EIF3G, ATP6V1G1, DNM1L, KTN1, SRSF11, SRRT, H2AZ2, NT5E, RPL34, DDX42, SRSF5, RPRD2, CWC15, MTMR2, WDR12, CNOT3, CHP1, PAFAH1B2, ITPR3, TUBA4A, MAU2, KARS1, NGDN, NUDT9, PSMC1, NAT10, ATP6V1E1, MTDH, MAP1LC3B, U2AF1, DLG1, SUGT1, NASP, RBM25, TUBB6, CTNND1, LRPPRC, MSN, PDLIM2, EIF3K, EIF3C, RACK1, NXT1, DDX27, RPL38, CUL4B, CDK2, PUM3, UGGT1, HSD17B10, RPS5, NSD2, RPL4, ATP5F1B, IGF1R, GANAB, DAP, PFKL, NPTN, UNC45A, AHNAK
Column: 41467_2025_57767_MOESM5_ESM.xlsx-Replicate_2-Gene_names

Paper: PMC11910615 (part 2 of 4)
